Paper: PMC7194980
Gene lists read by software from the paper's tables and supplementary files (Rummagene). Names were converted to human gene symbols, whatever the organism studied; row order is not kept.

Column: mmc2.xlsx-Proteins_Identified-Gene_names
Caption: was selectively more enriched in the photo-crosslinking sample versus the non-photo-crosslinking control (Figure 3B; **Table S1**)  Table S1. Quantitative Proteomic Analysis of Photo-Crosslinked IFITM3-Interacting Proteins, Related to Figure 3
Genes (108): APLP2, ARGLU1, ARL6IP5, ATP5F1C, ATP6AP1, B3GAT3, BAG2, C1orf35, CHERP, CKAP4, CPVL, DDX41, DDX46, DNAJA1, DNAJC7, DPM3, EIF4G1, EMD, ERLIN1, ERLIN2, FAF2, FKBP8, FKRP, GLG1, GOLGA2, GOLGB1, GPATCH4, GPR180, HDLBP, HLA-A, HNRNPU, HSPA1A, HSPA5, HSPA8, HSPA9, HSPD1, IRS4, ITCH, KTN1, LMAN1, LMAN2L, LUC7L2, LUC7L3, MAN1B1, MYBBP1A, NONO, NUMA1, PHB1, PHB2, PLD3, PRP4K, PRPF38B, PUF60, RBBP6, RBM17, RBM25, RBM39, RDH11, RP9, RPL11, RPL13, RPL13A, RPL14, RPL15, RPL18, RPL18A, RPL19, RPL23, RPL27A, RPL28, RPL29, RPL4, RPL6, RPL7, RPL7A, RPL8, RPN1, RPS2, RPS23, RPS3, RPS3A, RPS6, RPS8, RPS9, RSL1D1, SEC22B, SMC3, SQSTM1, SREK1IP1, SRPRB, SRRM1, SRSF11, STT3A, TBL2, TCOF1, TMED10, TMX1, TOP1, TUFM, U2AF1, U2AF2, U2SURP, UQCRC2, VAPA, VCP, VIM, WWP2, ZCCHC17
